Source: Rummagene, which extracts columns of genes from supplementary tables. Genes are given as human symbols even where the study used another organism, and not in the table's order.

Genes (9): DDX60, PARP11, B2M, IFI44L, MX1, ADAR, IFIT3, EPSTI1, VRK2
Column: main.nxml--Pre-ART_CD4
Caption: participants with more severe immunodeficiency at baseline experienced more extensive changes in DNA methylation (**Table 2**)  Correlations between longitudinal changes in DNA methylation levels at top differentially methylated positions affected by ART and CD4 and CD4/CD8 dynamicsGeneIFI44LPARP9/DTX3LEPSTI1DDX60IFIT3MX1B2MPARP11ADARVRK2

Genes (415): TMIGD3, CSGALNACT1, PPP2R3A, XYLT1, EPSTI1, ADGRG5, AIM2, SPTBN1, DPP9, ACOXL, SESN1, RNF213, GLI1, TNIK, LRRFIP1, IMMP2L, CPEB3, KLHL6, JAK1, PLXNA4, NR3C2, FAM53B, TMEM209, DPEP2, BCAS4, RASGEF1A, NRDE2, AXIN1, TRERF1, LPP, GRIK1, LAP3, TTLL11, MASP1, IFI27, LRRC71, SOX6, ARID1B, GADD45G, BCKDHB, FCMR, NFATC2, SORBS1, PSMB8, EXT1, MORC2, GNG7, ITGA2, SLCO3A1, CCBE1, SLK, SHISAL2A, PARD3B, SAMD9, UBA3, N4BP2, RECK, NCOA2, CCND3, ZEB2, DNAH3, MOB3C, GLIS3, TMEM123, LRRC41, STAMBPL1, RCHY1, KDM4B, IFIH1, BCAT1, USP3, IL16, TIGIT, TNR, CASP10, CRTAM, ATP9B, OTULINL, ARFGEF2, ITGA5, CPSF6, GPR84, LAIR1, PIM3, GTF2IRD1, CMPK2, TRAK1, TXNIP, IFIT3, TAS2R38, SH3RF3, TRIM69, BRIP1, MAP3K12, OTOF, HLA-B, SREBF2, EGLN1, IL18RAP, LTB4R, UBR2, PACS1, RASA3, DTNB, CYSTM1, PARP12, TTYH2, TRAF2, IFITM1, DDX60, ARHGAP15, FBXW7, MKLN1, CD8A, TNK2, ELK3, STPG4, SH3TC1, ITGB1, GPHRB, AGPAT1, USP34, XPO6, SLFN12L, PLEKHA2, XRN2, ATF6, SYNE1, GPBP1, CDK13, LDLRAD4, LGALS3BP, CHD7, MANBAL, GJB3, PDE7A, NAALADL2, TNFRSF8, SEPTIN9, TANK, NLGN1, RTP5, FURIN, POLR3A, FABP5, ATP11A, PLA2G4E, ARHGEF12, YPEL2, PDLIM5, ATP10A, TBCD, ZNFX1, KCNIP2, MAML3, BCL9, NET1, ANP32A, STN1, DECR1, ZNF638, MOB3A, BMPR1A, DPYD, OASL, RASA2, SAXO4, RFTN1, ANK3, CCDC57, WASF2, PASK, ADPRHL1, DGKZ, PCNX2, SLC7A8, SPON1, SULT1B1, LANCL2, SLAMF7, OGDH, RARG, BLOC1S5, LRBA, NLRC5, CMC1, HECW2, OPTN, SLC2A13, MAP3K5, CSRNP1, GRHL3, PAK1, PAG1, LIMS1, UBE2H, ADAMTS13, PTGDR, LRIG1, ELL, IFT74, BORCS5, STX11, CD81, CMTR1, IFIT1, UXS1, SSBP2, NMNAT3, CEP112, TRIM22, TREML2, ATP6V1B2, ZNF112, ADAMTS17, COA1, IRF7, POP4, FYCO1, SIRPB1, PARP11, ZCCHC14, HELZ2, DYSF, PCNX1, CMYA5, CERK, PIK3AP1, HLA-E, OAS1, PARP14, MIER2, ARHGEF7, LRIT1, FYN, ABCC1, EIF4E3, PLSCR1, VAV3, CORO2A, GFOD1, TRIM34, NMI, RAB27A, TRAF3IP2, USP10, VAV2, TMEM63A, UTRN, STK39, RTTN, CYFIP2, RUFY4, AAK1, TBKBP1, RASSF3, IDH2, IFITM3, DTHD1, FRMD4A, VSTM4, DGKQ, IQCE, ANKRD44, LYL1, SPATA31H1, ELMO1, CYRIB, TMEM163, MBOAT7, TESPA1, COTL1, DOCK10, CNMD, DSE, ESYT2, CAPN2, VRK2, RAPGEF1, TNFRSF9, ADGRV1, CSNK1A1, IFI44L, TIAM2, VMP1, LST1, STAT1, REM2, KLF7, PRDM2, COL15A1, CYRIA, ATP8B2, WNK2, SYNJ2, COL16A1, EZH1, CDYL, FGR, SPECC1, NEIL3, PDE8A, CD38, SLC7A6, LTB, AFF3, SND1, INTS8, KCNK12, ABLIM1, PRKAR1B, XRN1, CASS4, PTPN14, TRIM25, OAS2, KLF12, KLHDC7B, KIF1A, PRKACB, BRF1, CADM1, SP100, ADAR, CHST11, CLIC1, IRF9, PTGER2, APELA, CCDC12, NAA60, SGMS1, UBA7, FCAMR, JAZF1, NOSIP, TGFB1, CORO1C, SH2B3, GBP5, B2M, PRR5L, BAIAP2L1, PTPN6, ERLIN1, TP53BP2, CLIC5, MINDY1, FNDC3A, CNST, FOXO3, RSAD2, ARPP21, CYTH1, CCR2, BCL2L14, CGAS, PRKAB1, REPS1, SKAP1, TANC2, CYTH4, MCTP2, ATXN7L1, HLA-DPA1, C1orf162, SLC19A1, MSI2, HMGCLL1, OXR1, CIZ1, EHD1, ATG5, USP18, ATP9A, IGF1, CRIM1, TNF, SH3BP5, MAST2, ABCF1, UBASH3B, XBP1, ZCCHC2, ETV6, DEAF1, RERE, LIPC, CDH1, TAP1, PLXNC1, LAMB3, RRAS2, CIMAP1B, RAP1B, FOSL2, AVEN, ZFAT, COX10, GRHL1, FOXO1, CSPG5, TBCA, MX1, FBN2, TBX21, TAP2, ITCH, SNRPA, TGIF1, PHACTR2, PSMB9, ATP8A1, ABCG1, BABAM2
Column: mmc2.xlsx-DMPs_HIV_pre-ART_vs_post-ART-Gen_Name
Caption: Suppl Data 2_Diff_methyl_CpG HIV+ pre-ART vs HIV+ post-ART

Genes (220): STING1, NDUFV2, LRRC41, RFTN1, NAB1, NSMCE1, AGO2, TNF, MSI2, TMSB10, TMCC3, MKLN1, CLHC1, MSC, RABGAP1L, TGFB1, TESPA1, ICAM2, ATP8A1, TREML2, CHST11, TMEM63A, TRAF3IP2, RIIAD1, DIP2B, CCNYL1, TNIK, ABTB2, CAMK1D, EP400, ACSF3, TNFRSF9, CRTAM, EGLN1, ELK3, ACOXL, ATP8B2, MAP3K5, FSIP1, MNDA, SH3TC1, CMYA5, SIRPB1, ARSG, LTB4R, GBP5, CAPSL, ETV6, POP4, TIAM2, CNST, AIM2, DECR1, PCNX1, RHEB, MAST2, CD200R1, TUBB3, SPEF2, UBA3, MORC2, IL7R, CPEB3, TP53BP2, TAP1, ADGRV1, FBXW7, CRTC3, CYFIP2, TNK2, HLA-DMA, MOB3A, ARSB, PITPNA, MYO5B, ST7, CCDC74A, RASA2, MAP2K5, TRIM69, ATF6, LANCL2, TIGIT, ZBTB16, MYOM1, PCNX2, CSRNP1, UXS1, ZMYND8, ABCC1, CASP10, HLA-E, JAZF1, USP4, EPSTI1, RAPGEF1, ITPRIP, SMYD2, NLRC5, STX18, OASL, INPP5D, PBXIP1, ZEB2, EHD1, TK2, DISC1, AUTS2, RAB27A, PSMB8, NDE1, MBNL1, TGIF1, RARA, WNT10B, SH3BP5L, FOXN3, RPS6KA5, LAIR1, FCMR, N4BP2, DNM3, KLF12, STK39, LYSMD2, RAC2, SEPTIN9, AFG3L2, SYNE1, ATXN7L1, FKBP15, VMP1, CORO2A, PNP, STN1, UBASH3B, ADAR, SPEN, CCR2, PRKACB, SMAD3, SMIM7, NR3C1, XPO6, CLEC16A, USP3, COTL1, HLA-DPA1, NOSIP, FOXO3, SH3BP5, ZMYM2, RARG, RORA, RBMS1, ZNF684, CDYL, BCL9, LRBA, SPOCK2, MPRIP, CD44, SUCLG2, XRN2, LYN, COPG2, PIP5K1B, ZNF664, DIABLO, HLA-C, RTTN, KDM4B, VRK2, B2M, NRDE2, LRIG1, VAV3, VSTM4, ARMC2, SH2B3, RASSF3, IL10, GOLGA4, WRAP73, GPBP1, LAPTM5, C1orf162, DNM2, GRHL3, KLHL6, SLC7A6, DGKZ, LPIN1, BMPR1A, TIPARP, SENP7, CERK, CDK13, PXN, ANKRD44, CTDSP2, DPEP2, NDC1, VPS13D, IL18RAP, NR3C2, MOB3C, RNF103-CHMP3, ITGA5, SLC24A1, COL15A1, RERE, NUB1, BCL2L14, ACTA2, ROR2, MARK3, HGSNAT, TRERF1, PRR5L
Column: mmc1.xlsx-DMPs_pre-ART_vs_post-ART-Gen_Name
Caption: Suppl Data 1_Diff_methyl_CpG HIV+ pre-ART and HIV−

Genes (13): CD44, SMAD3, NLRC5, NR3C2, NSMCE1, EP400, ZBTB16, TUBB3, ABTB2, FOXO3, MSC, AGO2, SPOCK2
Column: mmc3.xlsx-DMPs_HIV_post-ART_vs_HIV--Gen_Name
Caption: Suppl Data 3_Diff_methyl_CpG HIV+post-ART and HIV−

Genes (18): B2M, EPSTI1, VRK2, MSC, AGO2, LRBA, PARP11, COTL1, ATXN7L1, TAP1, BCL2L14, MX1, IFIT3, RARG, NLRC5, ADAR, DDX60, IFI44L
Column: mmc4.docx-4-Gene
Caption: Supplementary Material

Paper: PMC9842861
